Paper: PMC5141639
Source: Rummagene, which extracts columns of genes from supplementary tables. Genes are given as human symbols even where the study used another organism, and not in the table's order.

Column: 12957_2016_Article_1063.nxml--Involved_vetebrae
Caption: The cohort consists of **1**  Clinical data before treatmentC7C6C5C2C3C4
Genes (6): C4A, C2, C3, C7, C5, C6
